Source: Rummagene, which extracts columns of genes from supplementary tables. Genes are given as human symbols even where the study used another organism, and not in the table's order.

Genes (561): A2M, ACTA2, ACTG2, ACTN1, ADH1B, ADI1, AIF1, AKAP13, ALKBH7, ANAPC11, ANAPC16, ANP32B, ANXA2, AP2M1, AP2S1, APLP2, APOC1, APOD, APOE, APRT, AREG, ARF1, ARF4, ARHGDIA, ARHGDIB, ARL6IP1, ARL6IP4, ARL6IP5, ARLN, ARPC1B, ARPC2, ARPC3, ARPC5, ASAH1, ASRGL1, ATOX1, ATP5F1C, ATP5F1D, ATP5F1E, ATP5IF1, ATP5MC2, ATP5MC3, ATP5MF, ATP5MG, ATP5PD, ATP5PF, ATP6AP2, ATP6V0B, ATP6V0C, ATP6V0E1, ATP6V1F, ATRAID, AURKAIP1, B2M, BLOC1S1, BLVRB, BNIP3L, BRI3, BRK1, BSG, BST2, BTF3, BTG1, BUD31, C19orf53, C1QA, C1QB, C1QC, C1R, C1S, C1orf122, C3, C7, CALD1, CALM1, CAP1, CAPS, CAPZB, CCL20, CCL3, CCL3L3, CCL4, CCL4L2, CCL5, CCN2, CCNI, CD151, CD24, CD63, CD69, CD74, CD81, CD83, CD99, CDK2AP1, CEBPB, CEBPD, CFD, CFL1, CHCHD10, CHCHD2, CHMP2A, CIAO2B, CIB1, CIMIP1, CITED2, CKB, CLEC11A, CLIC1, CLTA, CLTB, CNPY2, COL18A1, COL1A1, COL1A2, COL3A1, COL4A2, COL6A1, COL6A2, COMMD6, COMT, COPE, COPS9, COTL1, COX17, COX5A, COX5B, COX6B1, COX7A2, COX7A2L, COX8A, COXFA4, CRABP2, CRIP1, CRISP3, CSNK2B, CSRNP1, CST3, CSTB, CTSB, CTSD, CTSK, CTSS, CTSZ, CUTA, CXCL3, CXCL8, CXCR4, CYB5A, CYB5R3, CYBA, DAD1, DBI, DCN, DCTN3, DCXR, DDIT4, DDT, DPP7, DRAP1, DUSP1, DUSP2, DUT, DYNLL1, DYNLRB1, DYNLT1, ECH1, ECHS1, EDF1, EEF1D, EEF1G, EFEMP1, EID1, EIF1, EIF3D, EIF3F, EIF3G, EIF3K, EIF3M, ELF1, ELOB, EMP3, ENY2, ERP29, ESD, ETFB, FBLN1, FBN1, FBXO21, FCER1G, FCGRT, FGL2, FILIP1L, FKBP1A, FKBP5, FKBP8, FN1, FOSB, FSTL1, FTH1, FTL, FXYD1, FXYD5, G0S2, GABARAP, GABARAPL2, GADD45GIP1, GDI2, GLUL, GNAI2, GNAS, GNB2, GNG11, GNG5, GPR183, GPX4, GRN, GSN, GSTK1, GSTP1, GTF2I, GUK1, GYPC, H1-10, H2AJ, H2AZ1, H3-3A, H4C3, HBA1, HBA2, HBB, HDLBP, HEBP2, HERPUD1, HIGD2A, HINT1, HLA-B, HLA-C, HLA-DMA, HLA-DPA1, HLA-DPB1, HLA-DQA1, HLA-DQB1, HLA-DRA, HLA-DRB1, HLA-DRB5, HMGB2, HSBP1, HSPB6, IFI27, IFI30, IFNGR1, IGBP1, IGFBP2, IGFBP4, IGFBP6, IGFBP7, IL1B, IL1R1, IL32, IL7R, ISCU, ITM2B, JAK1, JCHAIN, JTB, JUND, KDELR1, KDELR2, KLF2, KLF4, KLF6, KLF9, KRT10, KRTCAP2, LAMTOR1, LAMTOR4, LAPTM4A, LAPTM5, LDHB, LEPROT, LGALS1, LGALS3BP, LMAN2, LRP1, LRPAP1, LTBP4, LUM, LY6E, LYZ, MAP1LC3B, MAP2K2, MARCKS, MARCKSL1, MCL1, MDH2, METRNL, MFAP4, MFAP5, MFGE8, MGP, MGST3, MIF, MMP2, MPHOSPH8, MRFAP1, MRPL41, MRPL51, MRPS21, MRPS24, MS4A6A, MT-CO2, MT1E, MTCH1, MTDH, MTPN, MUC1, MYDGF, MYL12A, MYL12B, MYL6, MZT2A, MZT2B, NAP1L1, NBL1, NDUFA11, NDUFA12, NDUFA2, NDUFA3, NDUFAB1, NDUFAF3, NDUFB10, NDUFB11, NDUFB2, NDUFB4, NDUFB7, NDUFB8, NDUFC2, NDUFS5, NDUFS8, NDUFV2, NEDD8, NENF, NFIB, NME2, NME3, NNMT, NOP10, NPC2, NPDC1, NR2F1, NR2F2, NR4A2, NUCB2, NUPR1, OAZ1, OGN, OLFML3, OST4, OSTC, OVGP1, P4HB, PAIP2, PARK7, PCBP2, PCOLCE, PDK4, PDLIM2, PEBP1, PET100, PFDN5, PFN1, PGLS, PHB2, PI16, PIK3R1, PLAAT4, PLAC9, PLAUR, PLIN2, PLTP, PMP22, PNRC1, POLR1D, PPDPF, PPIA, PPIB, PPP1CB, PRDX2, PRDX4, PSAP, PSMA6, PSMA7, PSMB5, PSMD8, PTGDS, PTMS, PTPRC, RAB13, RAB2A, RABAC1, RAC1, RACK1, RAMP1, RAMP2, RARRES2, RBIS, RBP1, REEP5, REX1BD, REXO2, RGCC, RGS1, RGS10, RHOA, RHOB, RHOC, RNASE1, RNASEK, RNASET2, RNF7, RNH1, RPL10, RPL15, RPL18A, RPL22L1, RPL36AL, RPN2, RPS18, RPS7, RPS9, RRAS, S100A10, S100A11, S100A13, S100A16, S100A4, S100A6, SAMHD1, SARAF, SAT1, SCAND1, SCGB1D2, SCGB1D4, SCGB2A1, SCP2, SEC11A, SEC61B, SELENOH, SELENOM, SELENOP, SELENOS, SELENOW, SERF2, SERP1, SERPINA3, SERPINB6, SERPINF1, SERPING1, SERTAD1, SF3B5, SFRP2, SGK1, SH3BGRL, SH3BGRL3, SLC25A5, SLC25A6, SLC38A2, SMDT1, SMIM26, SMOC2, SNRPN, SNX3, SOD1, SOD3, SPARC, SPARCL1, SPCS1, SPMIP6, SPON2, SPRY1, SRGN, SRPX, SSR2, SSR3, SSR4, SUB1, SUMO2, SYF2, TAF10, TAGLN, TALDO1, TBCA, TCEAL4, TCF25, TFF3, THY1, TIMP1, TIMP2, TKT, TLE5, TMA7, TMBIM4, TMBIM6, TMEM14C, TMEM219, TMEM258, TMEM50A, TMEM59, TMSB10, TMSB4X, TNFAIP3, TNXB, TOMM5, TOMM6, TPI1, TPM2, TPPP3, TPSAB1, TPSB2, TPT1, TRAPPC1, TRAPPC5, TRIR, TSC22D3, TSPAN3, TSPO, TUBA1A, TUFM, TXN, TXNIP, TYROBP, UBA52, UBB, UBE2B, UBE2D2, UBE2S, UBL5, UBXN1, UFC1, UQCR10, UQCR11, UQCRH, USP53, UXT, VAMP2, VAMP5, VAMP8, VDAC2, VEGFB, VIM, VKORC1, VPS28, WASF2, WFDC2, YWHAB, ZFAND5, ZFP36, ZFP36L2, ZNF706, ZNHIT1
Column: elife-100705-supp5.xlsx-healthy_vs_hydrosalpinx_allDEGs-FeatureName

Paper: PMC11864756
